Paper: PMC12563638
Gene lists read by software from the paper's tables and supplementary files (Rummagene). Names were converted to human gene symbols, whatever the organism studied; row order is not kept.

Column: entropy-27-01026.nxml-Table_2-Subject; entropy-27-01026.nxml-Table_4-Subject
Genes (15): RPS15, RPS19, RPS13, RPS5, RPS23, RPS27, RPS24, RPS20, RPS25, RPS21, PSMD1, RPS26, RPS17, RPS16, RPS18
